Paper: PMC9901357
Source: Rummagene, which extracts columns of genes from supplementary tables. Genes are given as human symbols even where the study used another organism, and not in the table's order.

Column: 0034-7167-reben-76-02-e20220265.nxml--Study
Genes (18): FAU, HTR1E, PSMD1, RPS13, RPS15, RPS16, RPS17, RPS18, RPS20, RPS21, RPS23, RPS24, RPS25, RPS26, RPS27, RPS28, RPS29, RPS5
